Paper: PMC12561550
Source: Rummagene, which extracts columns of genes from supplementary tables. Genes are given as human symbols even where the study used another organism, and not in the table's order.

Column: biology-14-01310.nxml-Table_2-Code
Genes (8): C12orf57, C2, C3, C4A, C5, C6, C7, C9
